Paper: PMC4964138
Source: Rummagene, which extracts columns of genes from supplementary tables. Genes are given as human symbols even where the study used another organism, and not in the table's order.

Column: jcav07p1541.nxml--Molecular_Function
Caption: Table **1**  Summary of differentially expressed genes associated with structural molecule activity (GO:0005198) and showed positive associations to cancer invasiveness and metastasis in the transcriptome of urothelial carcinoma of urinary bladder (GSE31684)THBS2COL6A2COL3A1MAP1BCOL16A1ACTA2EPB41L3TUBB2BCOL8A2COL18A1PDZD2
Genes (11): ACTA2, COL16A1, COL18A1, COL3A1, COL6A2, COL8A2, EPB41L3, MAP1B, PDZD2, THBS2, TUBB2B
